Paper: PMC4842374
Source: Rummagene, which extracts columns of genes from supplementary tables. Genes are given as human symbols even where the study used another organism, and not in the table's order.

Column: IJG2016-5283628.nxml--Anticodon
Caption: 26S rRNA, and rrnS, 19 transfer RNA (tRNA) genes, and 32 protein-coding genes (PCGs) (**Table 2**)  Gene profile and organization of the Thellungiella parvula mitochondrial genomeGTA—GCCGCTTTTGTCGTGTTCCATGCATGGCAACCATTGGTT
Genes (8): QPCT, GGT1, TSHZ1, CAT, ITGA2B, GCA, GUCY2C, FBN2
